Paper: PMC8133447
Source: Rummagene, which extracts columns of genes from supplementary tables. Genes are given as human symbols even where the study used another organism, and not in the table's order.

Column: pone.0251132.s003.csv--symbol
Caption: out of a total of 12,358 genes with measured expression in the human tumor (**S2 Table**)  Met-analysis gene summary identified 151 DE genes in CDX tumor cells.Cuffdiff, part of Cufflinks, uses RPKM values to calculate changes in gene expression. Cuffdiff data were input into iPathwayGuide. Met-analysis calculated long fold change (logFC) and an adjusted p-value (adjpv) for each comparison. The minus sign in the column for logFC shows 136 genes were downregulated and 15 genes were upregulated.(CSV)  Click here for additional data file
Genes (138): A1CF, AAMDC, ABCA12, ACKR3, ACSS1, ADGRG7, ADRA2A, AGR2, ALDOB, ANKRD18A, APOB, AQP1, ATOH1, ATP8A1, BCL11B, BMP2, BMP5, C11orf96, CADM1, CDC50B, CDX1, CDX2, CKMT1A, CLDN3, CLIC5, CXCL2, CXCL3, CXCL8, CYGB, DHRS11, DIO1, DKK1, DNAJB9, DPP4, EFEMP1, ELAPOR1, ENO3, ENPP2, ETV3L, FABP1, FMO5, FOXF2, GBP3, GBP6, GLCCI1, GLUD2, GPC3, GRAMD1B, GREM2, H2BC9, H3C7, HEPACAM2, HEPH, HGF, HKDC1, HLA-DQA1, HNF1B, HOPX, HP, HPGD, HSD11B2, HSPA2, ICAM1, ICOSLG, IHH, ING4, IRF8, KBTBD8, LPAR1, LURAP1L, MAP2K6, MAP3K8, MEP1B, MGAM, MGAT3, MPP1, MYB, MYL7, MYO1A, NCALD, NNT, NR3C2, NRP2, PCK1, PDE8B, PDGFRA, PGM5, PHGR1, PITX2, PKDCC, PLEKHS1, PLXNA2, POF1B, PPARGC1A, PPFIBP2, PRPS1L1, RAPGEF4, REL, RELN, RNF150, RORC, RPL10L, RPSA2, RUNX1T1, SCAMP5, SELENBP1, SERPINA3, SFRP1, SGK2, SH3GL2, SLC25A20, SLC26A3, SLC40A1, SLC4A4, SLC6A14, SLC9A4, SMPDL3A, SPARCL1, SPTSSA, TAF1L, TCF21, TENM3, TFF3, TLE4, TM4SF20, TNFAIP3, TNFRSF9, TRIM66, TSPAN12, TSPAN7, TXNIP, UTY, VAV3, VCAM1, VIL1, XDH, ZC3H12A, ZNF606
